Paper: PMC12137315
Gene lists read by software from the paper's tables and supplementary files (Rummagene). Names were converted to human gene symbols, whatever the organism studied; row order is not kept.

Column: fgene-16-1509245.nxml-TABLE_4-Gene_name
Genes (21): BMP8A, CXCL12, DDIT3, EEF1A2, FN1, FOS, GDF10, HPGD, JUN, KIF20A, KIT, LGALS3, LY75, PDGFRL, PMAIP1, PRC1, SERPING1, SPP1, TNFRSF11B, TRIB3, ZBTB16
